Source: Rummagene, which extracts columns of genes from supplementary tables. Genes are given as human symbols even where the study used another organism, and not in the table's order.

Genes (16): ABCG2, ALOX5, CRP, CXCL8, HGF, IL1A, IL1B, IL6, INSR, MMP9, NFE2L2, PPARD, PPARG, PRKCA, PYGM, SPP1
Column: main.nxml-Table_4-Gene

Paper: PMC11103544
